Gene lists read by software from the paper's tables and supplementary files (Rummagene). Names were converted to human gene symbols, whatever the organism studied; row order is not kept.

Genes (13): ANXA1, ARG1, CAD, FABP5, FASN, HSPB1, HUWE1, IQGAP1, KRT1, LDHA, PRSS3, TXN, UBR4
Column: oncotarget-11-775.nxml--Protein
Caption: determine common proteins. The FANCD2 binding partners identified in both studies are listed in **Table 2**  Proteins identified in our ovarian cancer patient proteomic analysis that were also reported in the Zhang et al. (2017) FANCD2 in vivo interaction network in one or more of four tissues: ES cells, E11.5 mouse embryos, testes and spleen mononuclear cellsANXA1HSPB1KRT1ARG1TXNPRSS3CADIQGAP1FASNLDHAUBR4HUWE1FABP5

Paper: PMC7055545
